Paper: PMC5884420
Gene lists read by software from the paper's tables and supplementary files (Rummagene). Names were converted to human gene symbols, whatever the organism studied; row order is not kept.

Column: mmc4.docx-0-WT_virus_versus_Mock
Caption: Supplementary material
Genes (75): PRDM1 PLAUR IRF8 NOD2 TNFSF13B SELE CXCL10 IL17F TICAM1 CSF1 CXCL2 SOCS3 IL15 IL36R CCL20 IDO1 IRF7 CCL2 TRAF1 IFI16 TNF IL12A CCL7 CCL5 IFNL1 IFIH1 IFI35 MR1 TAP2 CD34 PSMB9 EGR1 GBP1 C9 IFNB1 IL6 IFITM1 CASP1 PML SOCS1 TNFSF10 PSMB8 CDH5 CCL4 NFKBIA ICAM1 ITLN1 IFIT2 ZAP70 RAG1 CD274 MYD88 LCP2 CXCL8 STAT2 CXCR4 LILRA1 CSF2 PLAAT4 TNFAIP6 IRF1 NFKBIZ HLA-B TLR3 TAP1 NFIL3 CXCL9 TNFAIP3 IFNL2 HLA-DOB IL1A BST2 CXCL11 PSMB10 CISH

Column: mmc4.docx-0-vKO1_versus_Mock
Caption: Supplementary material
Genes (91): HLA-B PML C9 LCP2 BST2 CD274 CASP8 IFNL2 NOS2 IL23A IFI16 CD34 IL1A IFIT2 IL12A FADD CXCR4 NFKBIA TRAF1 CXCL8 CSF1 PLAAT4 TNFSF8 IRF4 PRDM1 CTSS CCL2 PSMB10 ICAM1 PSMB9 TNFAIP6 HLA-DQA1 PLAUR EGR2 SOCS1 HLA-DOB GBP1 CSF2 LY96 EGR1 CXCL10 MRC1 IFNB1 TNFSF10 CXCL9 CXCL2 CD1D IL6 CLEC7A SOCS3 TLR2 IL18RAP NOD2 IDO1 MYD88 CCL4 CCL5 NFIL3 CX3CL1 TNFAIP3 IL17F CCL7 CXCL11 MX1 TAP1 CASP1 IL15 TNF FAS LIF IFIH1 IL36R SELE TNFSF13B TLR3 IL19 STAT2 IRF8 CISH RAG1 IFNL1 CEACAM1 IRF7 IRF1 PSMB8 TGFBR1 TAP2 IL1B CCL20 IFI35 IFITM1

Column: mmc4.docx-2-vKO1_vKO2
Caption: Supplementary material
Genes (29): HLA-DOB IFI16 CXCR4 CCL5 IL17F CD34 HLA-B CCL4 ICAM1 BST2 EGR1 IFI35 IL12A CASP1 CSF1 IFITM1 CXCL10 IFIT2 CCL7 GBP1 IFNB1 IFIH1 CXCL2 CISH CXCL11 IDO1 CD274 CXCL9 IL15

Column: mmc4.docx-2-vKO1_vKO2_1
Caption: Supplementary material
Genes (30): IRF1 IL6 IFNL2 IL36R TAP1 TNFSF13B PLAAT4 PSMB8 TLR3 NFKBIA NFIL3 PML TNFSF10 IL1A PSMB10 IRF8 TNF PSMB9 IFNL1 PLAUR SOCS1 SOCS3 LCP2 TNFAIP6 TAP2 SELE STAT2 NOD2 IRF7 MYD88

Column: mmc4.docx-2-WT_virus_vKO1_vKO2
Caption: Supplementary material
Genes (9): C9 CSF2 TRAF1 PRDM1 CXCL8 CCL20 RAG1 TNFAIP3 CCL2

Column: mmc4.docx-2-vKO1
Caption: Supplementary material
Genes (23): TNFSF8 TLR2 IL1B CTSS FADD NOS2 CLEC7A LIF ITLN1 IRF4 ZAP70 IL19 LY96 CASP8 HLA-DQA1 FAS CD1D IL18RAP MRC1 CX3CL1 CEACAM1 MX1 EGR2

Column: mmc4.docx-2-vKO2
Caption: Supplementary material
Genes (5): TGFBR1 MR1 TICAM1 NFKBIZ IL23A
